Paper: PMC13642145
Gene lists read by software from the paper's tables and supplementary files (Rummagene). Names were converted to human gene symbols, whatever the organism studied; row order is not kept.

Column: v1.xml-TABLE_2-ID
Genes (6): ABAT, ACSF2, ACSS1, ALDH4A1, PDHA1, SOD1

Column: v1.xml-TABLE_3-Genes
Genes (7): ABAT, ACSF2, ACSS1, ALDH4A1, GAPDH, PDHA1, SOD1

Column: DataSheet4.csv--MitoRDEGs
Genes (43): ABAT, ABCD3, ACSF2, ACSS1, ALDH4A1, BAD, BCAT2, BCKDHB, CCDC127, CKMT2, CPOX, CYP11A1, EFHD1, FKBP8, FPGS, FXN, GPT2, GSTK1, IDE, KMO, LACTB, MCCC2, MFF, MRPS30, MRS2, MSRB2, PCCB, PDHA1, PDK1, PDP2, PMAIP1, RDH13, RFK, SFXN3, SLC25A19, SLC25A27, SLC25A30, SLC25A35, SLC25A5, SOD1, TDRKH, TK2, TXNRD1

Column: DataSheet3.csv--DEGs
Genes (2401): AADAT, ABAT, ABCA1, ABCA12, ABCA6, ABCA7, ABCA8, ABCA9, ABCB1, ABCC2, ABCC5, ABCC9, ABCD3, ABCG1, ABCG2, ABHD3, ACACA, ACADM, ACADSB, ACAT2, ACBD4, ACER2, ACER3, ACO1, ACOT4, ACOXL, ACP3, ACSF2, ACSM3, ACSS1, ACSS3, ACTA2, ACTC1, ACTG2, ACTN1, ACVRL1, ADAM15, ADAM17, ADAM28, ADAM9, ADAMDEC1, ADAMTS19, ADAMTS3, ADAMTS6, ADAMTSL1, ADAMTSL3, ADAMTSL4, ADAP2, ADARB1, ADCY2, ADCY3, ADCY5, ADCY7, ADD3, ADGRA2, ADGRA3, ADGRD1, ADGRL3, ADH1B, ADM, ADPRH, ADRA2C, ADRB1, ADRB2, ADRB3, ADSL, ADSS1, AFAP1, AFF2, AFF3, AFG1L, AFMID, AGL, AGPAT5, AGRN, AGTR1, AGXT, AHCYL2, AHNAK, AHNAK2, AHR, AHSA1, AICDA, AIF1, AIF1L, AIFM1, AIG1, AKAP12, AKAP13, AKAP6, AKR1A1, AKTIP, ALCAM, ALDH4A1, ALDH5A1, ALDOA, ALDOC, ALKBH3, ALKBH5, ALOX5AP, ALPK3, ALS2CL, AMD1, AMFR, AMN, AMOTL2, ANGPT1, ANGPTL1, ANGPTL2, ANK2, ANK3, ANKAR, ANKH, ANKRD24, ANKRD36, ANKRD36B, ANKRD37, ANKRD39, ANKRD44, ANKRD50, ANKRD9, ANO1, ANP32A, ANPEP, ANTXR1, ANXA11, ANXA4, ANXA6, AOAH, AOC3, AOX1, AP1G2, AP1M2, AP1S3, AP3M2, AP3S1, APBB2, APEX1, APH1B, APIP, APLN, APOL4, APOL6, AQP1, ARB2A, ARG2, ARHGAP17, ARHGAP18, ARHGAP20, ARHGAP29, ARHGAP42, ARHGAP45, ARHGEF16, ARHGEF6, ARHGEF9, ARID3A, ARID5B, ARL4C, ARMCX1, ARNT2, ARPC5, ARRB2, ARRDC3, ARRDC4, ARSB, ARSI, ARSK, ART4, ASAH1, ASAP2, ASAP3, ASB2, ASCL2, ASPA, ASPH, ASPHD2, ASS1, ASTE1, ATG10, ATG12, ATG16L2, ATG7, ATP10D, ATP1A1, ATP1B1, ATP2B1, ATP2C2, ATP5F1B, ATP5MG, ATP6V0A4, ATP8A2, ATP8B4, ATPSCKMT, ATRNL1, ATXN2, AURKA, AVIL, AVL9, AZIN1, B3GALNT1, B3GLCT, B3GNT2, B3GNT5, B3GNT7, B4GALNT2, B4GALT6, B9D2, BAD, BAG2, BAG3, BAMBI, BASP1, BBOX1, BCAR3, BCAT2, BCKDHB, BCL2L11, BCL6, BCORL1, BCR, BDH2, BGN, BICC1, BIN1, BIN2, BLCAP, BLID, BLMH, BMP4, BMP5, BMP6, BMPR2, BMX, BNC2, BNIPL, BORCS5, BPGM, BRWD3, BTAF1, BTBD16, BTD, BTG2, BTG3, BTK, BTNL9, C1QA, C1QL1, C1QTNF7, C3AR1, C4BPB, C5, C6, C7, C9, CA10, CA12, CA2, CA4, CA8, CABLES1, CABP2, CACNA2D1, CADM3, CALCR, CALCRL, CALHM4, CALHM5, CAMK2N1, CAP2, CAPG, CAPN11, CAPRIN2, CAPS, CARD16, CARHSP1, CASK, CASP1, CASP10, CASP4, CAST, CAT, CATSPERB, CBLB, CBLC, CBR1, CBX5, CC2D2A, CCDC102B, CCDC122, CCDC125, CCDC127, CCDC3, CCDC68, CCDC80, CCDC88A, CCDC92, CCDC97, CCK, CCL13, CCL2, CCL28, CCL8, CCND1, CCND2, CCND3, CCNDBP1, CCR2, CCR7, CCT5, CCT6A, CD163L1, CD180, CD200R1, CD28, CD300LG, CD34, CD37, CD4, CD44, CD52, CD53, CD5L, CD82, CD84, CD86, CD9, CD96, CDA, CDC42BPA, CDC42EP1, CDC6, CDC7, CDCA7, CDCA7L, CDH11, CDH13, CDH3, CDH8, CDKL5, CDKN3, CDO1, CDYL2, CEBPA, CEBPB, CEBPD, CEMIP2, CEP152, CEP290, CEP72, CERCAM, CETP, CFAP263, CFAP58, CFB, CFHR1, CFI, CFL2, CHI3L2, CHKA, CHML, CHN1, CHN2, CHPF, CHPT1, CHRDL1, CHST11, CIB2, CIMAP1B, CITED2, CKAP2, CKMT2, CLC, CLCN5, CLDN1, CLDN10, CLDN16, CLDN19, CLDN4, CLDN5, CLDN6, CLDN9, CLEC1A, CLEC4D, CLEC6A, CLIC3, CLIC5, CLMN, CLN5, CLN6, CLNK, CLTB, CLU, CMKLR1, CMKLR2, CMTM7, CMYA5, CNGA1, CNKSR3, CNNM4, CNPY2, CNR1, CNTLN, CNTN4, CNTN5, CNTN6, COASY, COG3, COL14A1, COL15A1, COL17A1, COL1A1, COL1A2, COL21A1, COL27A1, COL3A1, COL5A2, COL6A1, COL6A3, COL6A6, COLEC10, COMMD1, COMP, CORO1A, CORO2A, COTL1, COX6C, COX7B, COXFA4, CP, CPA4, CPEB4, CPOX, CPS1, CPVL, CPXM2, CR1, CR1L, CRACD, CRCT1, CRH, CRHBP, CRIP1, CRIP2, CRISPLD1, CRISPLD2, CRKL, CRLF1, CROT, CRYAB, CRYGN, CRYL1, CSF1, CSF2RB, CSF3R, CSHL1, CSNK1E, CSNK2A2, CSRP1, CST6, CSTA, CTDSPL, CTLA4, CTSC, CTSF, CTSH, CTSO, CTSZ, CUBN, CX3CR1, CXCL14, CXCR6, CXXC1, CXXC5, CYB561, CYB5R1, CYBB, CYBRD1, CYFIP2, CYP11A1, CYP24A1, CYP26A1, CYP2J2, CYP4V2, CYSLTR1, CYSLTR2, CYTH3, CYTH4, CYTL1, DAB2IP, DACH1, DAPP1, DCAF7, DCLRE1A, DCP2, DCXR, DDI1, DDIT4, DDIT4L, DDR2, DDX10, DDX28, DECR1, DEFA4, DEGS1, DENND2B, DENND4A, DEPDC5, DEPDC7, DERL3, DES, DGKE, DGKK, DGKZ, DHCR24, DHRS2, DHX57, DIO2, DIO3, DIS3L, DISP1, DKK2, DLD, DLG2, DLK1, DLX5, DNAAF11, DNAH11, DNAJA4, DNAJB2, DNAJB4, DNAJB9, DNAJC1, DNAJC24, DNAJC27, DNAJC3, DNASE2, DNM2, DNMT3A, DOCK1, DOCK2, DOCK5, DOCK8, DOK5, DOK6, DONSON, DPH5, DPP7, DPY19L2, DPY19L3, DPYD, DPYSL3, DRC9, DSC3, DSN1, DSP, DTNB, DTWD2, DUSP1, DUSP4, DUSP5, DVL1, DYNC1LI1, DYNC2I1, DYRK2, DYRK4, DYSF, E2F5, E2F8, EAF1, EAF2, EBF2, EBI3, ECM1, EDEM2, EDIL3, EDN1, EDNRA, EDNRB, EEIG2, EFEMP1, EFHC2, EFHD1, EFHD2, EFNA1, EFNB1, EGFL6, EGFLAM, EGLN1, EGLN3, EHHADH, EID1, EIF2B3, EIF3F, EIF4ENIF1, ELAPOR2, ELF3, ELF4, ELF5, ELK1, ELL, ELL2, ELMO1, ELMO3, ELOVL2, EMB, EML2, EMP3, EMX1, ENAH, ENG, ENKUR, ENO2, ENPP1, ENPP2, ENTPD1, ENY2, EPB41L2, EPB41L4B, EPB41L5, EPCAM, EPHA1, EPHA3, EPHB3, EPHB4, EPHB6, EPHX1, EPS8L1, EPS8L2, EPSTI1, EPYC, ERAP1, ERBB3, ERGIC1, ERICH1, ERMP1, ERO1A, ERP44, ERRFI1, ESD, ESRRG, ETV1, EVI2A, EXOC6, F13A1, F2R, F2RL1, F5, F8, FABP4, FABP7, FADS2, FADS3, FAM107B, FAM110A, FAM111A, FAM120A, FAM120AOS, FAM120C, FAM162B, FAM168B, FAM169A, FAM174A, FAM177B, FAM184A, FAM20A, FAM20B, FAM234B, FAM3B, FAM43A, FANCE, FANK1, FAP, FAR2, FARP1, FASTKD1, FAT2, FBLIM1, FBLN1, FBLN5, FBN1, FBN2, FBXL2, FBXO22, FBXO4, FCER1G, FCN3, FCRLB, FDFT1, FDPS, FERMT1, FES, FGB, FGD4, FGD6, FGF10, FGF12, FGF22, FGF7, FGF9, FGG, FGL2, FH, FHIP1A, FHL2, FIBIN, FIG4, FILIP1, FILIP1L, FKBP2, FKBP8, FLACC1, FLI1, FLNB, FLRT3, FLT1, FLT4, FLVCR1, FLVCR2, FMN1, FMNL1, FMO1, FMO4, FMOD, FN1, FNBP1L, FNIP1, FOLR2, FOS, FOSL2, FOXJ2, FOXJ3, FOXO4, FOXP2, FOXRED2, FPGS, FPR1, FPR2, FPR3, FRAS1, FREM1, FRMD3, FRMD4A, FRMD4B, FRMD6, FRRS1, FRY, FRZB, FSCN1, FSTL3, FURIN, FUT5, FXN, FXYD3, FXYD5, FYB1, FYTTD1, FZD10, G6PC3, GABARAPL1, GABBR2, GABRA3, GABRA4, GABRB1, GABRB3, GABRR1, GADD45G, GALE, GALK1, GALNT10, GALNT11, GALNT2, GALNT3, GALNT6, GAN, GAP43, GAPDH, GAS2L3, GAS6, GATA3, GATM, GBA1, GBE1, GCA, GCH1, GCLM, GCNT1, GCNT4, GDA, GDPD3, GFOD2, GFPT2, GH2, GHR, GIMAP7, GIMAP8, GIPC2, GJA1, GJA5, GJB7, GJC1, GJD3, GLA, GLB1L2, GLIS3, GLRX, GLS, GLT8D2, GLUD2, GLUL, GMFG, GNA14, GNB4, GNG11, GNG2, GNG4, GNGT1, GNPDA1, GNPDA2, GNPTG, GOLIM4, GOT1, GOT2, GP6, GPIHBP1, GPR141, GPR146, GPR155, GPR157, GPR160, GPR17, GPR183, GPR32, GPR34, GPR37L1, GPR65, GPR85, GPR87, GPRC5A, GPRC5B, GPT2, GPX3, GPX7, GRAMD1B, GRAMD2A, GRB14, GREB1, GREM2, GRHL1, GRHL3, GRIK2, GRINA, GRK3, GSDMB, GSDME, GSN, GSPT2, GSR, GSTA3, GSTA4, GSTA5, GSTK1, GSTM3, GTF2H5, GTF2I, GTPBP8, GUCA2A, GUCY1A1, GUCY1A2, GUCY1B1, GULP1, GXYLT2, GYG1, GYS1, H1-0, H1-6, H2AC15, H2BC12, H2BC21, HACD2, HACL2, HADHB, HAPLN1, HAS2, HAVCR2, HCK, HCST, HDAC8, HDAC9, HEATR4, HEBP1, HECW2, HEG1, HELLS, HEMK2, HERPUD1, HEXA, HEXB, HEY1, HFE, HGF, HIBCH, HIC2, HK1, HK2, HLA-DOA, HLA-DPB1, HLF, HMCN1, HMGB1, HMGB3, HMGCLL1, HMGCS1, HMGN3, HMOX1, HNMT, HNRNPA0, HOOK1, HPCAL1, HPGD, HPGDS, HPS3, HPSE2, HRH1, HS6ST2, HSD11B2, HSD17B1, HSD17B12, HSD17B14, HSD17B2, HSD3B2, HSF5, HSPA2, HSPA6, HSPD1, HSPG2, HTRA1, HTRA4, HYAL2, HYAL4, HYCC1, HYOU1, IBSP, ICA1, ID1, IDE, IDH1, IDO1, IDS, IER3, IFI16, IFI27, IFI44L, IFIH1, IFIT1, IFIT2, IFIT3, IFRD1, IFT52, IGF1, IGF2BP1, IGFALS, IGFBP1, IGFBP3, IGFBP4, IGSF10, IGSF3, IGSF6, IGSF8, IHO1, IKZF2, IL12RB2, IL1R2, IL1RAP, IL1RAPL2, IL27RA, IL2RB, IL2RG, IL33, IMMP1L, ING3, INHA, INHBA, INPP5B, INPP5F, INSIG1, INSL4, INTS6L, IPMK, IPO13, IPPK, IQGAP2, IQSEC1, IRAG2, IRAK1BP1, IRAK3, IRF2BP2, IRF3, IRF9, IRX2, ISG15, ISM1, ISM2, ITGA2, ITGA3, ITGA5, ITGA9, ITGAM, ITPK1, ITPR1, ITPR3, ITPRID2, ITPRIP, IVD, IVNS1ABP, JAK2, JMY, JPH1, JPH2, JPT1, JUNB, JUP, KANK1, KCND2, KCNE1, KCNF1, KCNIP1, KCNIP3, KCNJ16, KCNJ5, KCNJ6, KCNK1, KCNK17, KCNK3, KCNK5, KCNMA1, KCNMB4, KCNT2, KCTD11, KCTD3, KCTD4, KCTD9, KDELR3, KEL, KHDRBS3, KIAA0319, KIAA1217, KIAA1549, KIF17, KIF20A, KIF2A, KIF3A, KIRREL1, KIT, KITLG, KL, KLC2, KLF11, KLF12, KLF3, KLF4, KLF5, KLF6, KLHDC1, KLHDC7A, KLHL3, KLHL31, KLHL8, KLRD1, KMO, KPNA2, KRT14, KRT15, KRT19, KRT6A, KRT7, KYAT1, L1CAM, LACTB, LAIR1, LAIR2, LAMA2, LAMA4, LAMA5, LAMB1, LAMB2, LAMB3, LAMB4, LAMC1, LAMC2, LAMC3, LANCL1, LANCL2, LAP3, LAPTM4B, LAPTM5, LARGE2, LARP1, LARP4, LBH, LBR, LCA5, LCP1, LCP2, LDB2, LDHA, LDHB, LDLR, LEF1, LEO1, LEP, LEPROTL1, LETM2, LFNG, LGALS13, LGALS14, LGALS3BP, LGI2, LGR5, LHFPL6, LIG4, LIMCH1, LIMD1, LIMK1, LIN37, LIN7A, LIN9, LINGO3, LIPG, LMAN2L, LMBR1L, LMBRD1, LMO3, LMOD1, LONRF1, LONRF2, LOX, LOXL2, LPAR1, LPCAT1, LPL, LRATD2, LRCH1, LRCH2, LRIG3, LRIT2, LRP11, LRP2, LRP2BP, LRP6, LRP8, LRRC1, LRRC15, LRRC32, LRRC39, LRRC4, LRRC8A, LRRN3, LRRTM2, LSM6, LSS, LST1, LTBP1, LTF, LY6D, LY6E, LY6K, LY86, LY96, LYN, LYPD3, LYPD5, LYPD6, LYPLAL1, LYRM4, LYVE1, MACC1, MAD2L2, MAEL, MAF, MAFF, MAGEA10, MAGEA11, MAML2, MAN1A1, MAN1C1, MANSC1, MAOB, MAP1LC3C, MAP3K2, MAP3K20, MAP3K5, MAP3K8, MAP3K9, MAP4K3, MAP4K4, MAP7D2, MAP7D3, MAPK13, MAPK4, MAPK8, MARCKS, MARK1, MAST4, MAT2A, MBD1, MBD2, MBOAT1, MCCC1, MCCC2, MCM6, MCTP1, MCTP2, MCUB, MED12L, MED13L, MEF2C, MEIS1, MEIS2, MEOX2, MEST, METRNL, METTL6, MFAP4, MFAP5, MFF, MGAM, MGAT3, MGAT5, MIB2, MICAL1, MICAL3, MID1, MID2, MIDN, MIIP, MINDY2, MINPP1, MIOS, MKKS, MKNK1, MLH1, MLLT1, MLLT10, MLPH, MLX, MMAA, MMD, MME, MMP1, MMP14, MMP16, MMP19, MNDA, MNS1, MOCS1, MOCS2, MORC3, MORC4, MORF4L2, MOSPD1, MOXD1, MPEG1, MPHOSPH6, MPHOSPH9, MPP1, MPP7, MPPED2, MPRIP, MRAS, MRC1, MRE11, MRI1, MRPL35, MRPL36, MRPL44, MRPS15, MRPS30, MRPS33, MRS2, MS4A15, MS4A4A, MS4A6A, MSC, MSR1, MSRB2, MSRB3, MSX2, MT1F, MT1H, MT1X, MTA1, MTBP, MTFMT, MTMR10, MTMR4, MTMR6, MTSS1, MTSS2, MTUS1, MTX1, MTX3, MUC1, MUC15, MX1, MX2, MXD1, MXI1, MXRA5, MYBL1, MYCN, MYH10, MYLK, MYO1A, MYO1B, MYO5A, MYO7B, MYO9A, MYOCD, MYOF, MYOZ1, NAAA, NAALADL2, NAIP, NALCN, NANS, NARF, NAT2, NAV2, NAV3, NBN, NBPF3, NCCRP1, NCF2, NCKAP1L, NCKAP5, NCOA2, NCOR2, NDFIP2, NDN, NDP, NDRG1, NDRG2, NDRG3, NDUFAF1, NDUFB3, NDUFB5, NEB, NEBL, NECAB1, NECTIN1, NECTIN4, NEDD4, NEDD4L, NEDD9, NEGR1, NEK11, NEK6, NETO2, NEXMIF, NEXN, NFASC, NFATC2, NFE2L2, NFIA, NFIL3, NFKBIA, NHERF2, NID1, NIN, NIPSNAP3B, NKAIN4, NKIRAS1, NLRP2, NLRP7, NMNAT2, NMUR1, NMUR2, NNAT, NNT, NOC3L, NOCT, NOG, NOSTRIN, NOTCH2, NOTUM, NOX4, NPC1, NPEPPS, NPFFR2, NPL, NPNT, NPR3, NPY1R, NPY5R, NQO1, NQO2, NR1D2, NR2C1, NR3C2, NRCAM, NRIP1, NRK, NRN1, NRP2, NSMAF, NSUN7, NT5DC1, NT5DC2, NT5DC3, NT5E, NTRK2, NTS, NUAK1, NUAK2, NUCB2, NUDT18, NUFIP2, NUP210, OAS1, OAS2, OAS3, OASL, OBSCN, OCEL1, OCRL, ODC1, OLAH, OLFM2, OLFM4, OLFML1, OLFML2B, OLFML3, OPRK1, OR2B6, OR2F2, OR2T10, OR2T11, OR4C13, OR51B2, OR51B4, OR51B5, OR52H1, OR5M10, OR9A2, OSBPL11, OSGEP, OSMR, OSTM1, OTOS, OTUB2, OTUD1, OTUD6B, OTULINL, OXCT1, OXGR1, P2RY1, P2RY12, P2RY13, P2RY2, P3H2, P4HA1, PABIR1, PACRGL, PACS1, PADI1, PAEP, PAGE4, PAK2, PALLD, PALS1, PAM, PAMR1, PANX1, PAPPA2, PAPSS2, PAQR7, PARD3, PARD6B, PARM1, PARP1, PARP11, PARP15, PARP6, PARP9, PATJ, PAWR, PBLD, PBX1, PC, PCBD1, PCCB, PCDH10, PCDH12, PCDH17, PCDH18, PCDHB14, PCOLCE, PCP4L1, PCSK5, PCYOX1, PDCD1LG2, PDE1C, PDE3A, PDE4D, PDE5A, PDE7B, PDGFC, PDGFD, PDGFRB, PDGFRL, PDHA1, PDK1, PDK2, PDLIM1, PDLIM2, PDLIM4, PDP2, PDPN, PDPR, PDZK1IP1, PDZRN3, PEG10, PELI1, PER3, PFDN4, PFKFB2, PFKFB3, PFKFB4, PFKL, PFKP, PGAP3, PGBD2, PGD, PGF, PGRMC1, PHF1, PHKA2, PHLPP2, PHTF2, PHYHIP, PI15, PI16, PIAS2, PID1, PIGX, PIK3AP1, PIK3C2B, PIK3CB, PIK3CG, PIK3R1, PIKFYVE, PIM3, PIP4P2, PIP5K1B, PIP5KL1, PIPOX, PITPNA, PITX2, PIWIL4, PJA1, PKD1L2, PKD2, PKP2, PKP4, PLA2G2F, PLAAT2, PLAAT3, PLAAT4, PLAC1, PLAC8, PLAG1, PLAGL1, PLCB1, PLCB3, PLCE1, PLCL1, PLCL2, PLCXD2, PLEK, PLEKHA1, PLEKHA2, PLEKHA3, PLEKHA6, PLEKHA7, PLEKHH2, PLEKHM3, PLEKHO2, PLIN2, PLK2, PLOD2, PLPP3, PLPP5, PLPP6, PLPPR4, PLTP, PLXDC1, PLXNB2, PLXNC1, PM20D2, PMAIP1, PMEPA1, PMP22, PNCK, PNPLA4, PNPO, PODXL, POF1B, POFUT4, POLK, POLR1A, POLR2H, POMGNT1, POPDC1, POPDC2, POR, POSTN, POU2F3, PPARG, PPL, PPP1R12C, PPP1R15A, PPP1R16B, PPP1R1C, PPP1R3B, PPP2R2C, PPP2R3A, PPP2R5A, PPP2R5C, PPP3CA, PPP4R3C, PPP4R4, PPT1, PRDX3, PRDX6, PREP, PREX1, PREX2, PRICKLE1, PRKAA2, PRKAB2, PRKACB, PRKCA, PRKCD, PRKCE, PRKCH, PRKCZ, PRKD1, PRKD3, PRKG1, PRL, PRM3, PROCR, PROM1, PROS1, PRPS1, PRR15, PRRG1, PRRG4, PRRX1, PRSS22, PRSS23, PRSS27, PRSS8, PRUNE2, PSD4, PSEN2, PSMB6, PSMC5, PTGES, PTGFR, PTGFRN, PTGIS, PTGS2, PTHLH, PTK2B, PTP4A1, PTPN1, PTPN12, PTPN13, PTPN3, PTPRC, PTPRD, PTPRF, PTPRJ, PTPRK, PTPRR, PTPRU, PWWP2B, PXDN, PXK, PXN, PYCR1, QDPR, QPCT, QSOX1, QTMAN, RAB15, RAB17, RAB23, RAB25, RAB27A, RAB27B, RAB3B, RAB3D, RAB6B, RAB8B, RAD51AP1, RAD54L2, RALGAPA1, RALGAPA2, RALYL, RANBP17, RANBP2, RANBP3L, RAP1GAP, RAP1GDS1, RAPH1, RARB, RARRES1, RARRES2, RASEF, RASGRF1, RASGRF2, RASL11B, RASSF4, RASSF6, RASSF7, RASSF8, RAVER2, RBL1, RBM22, RBM3, RBMS3, RBP7, RCAN1, RCAN3, RCBTB2, RDH10, RDH13, REEP4, RELL1, REPS2, RERG, RETREG1, RFK, RFLNB, RFTN1, RFX5, RGL1, RGN, RGS1, RGS4, RGS6, RHBDD2, RHOB, RHOF, RHOJ, RHOU, RIGI, RIMKLA, RIOK1, RIPK2, RIPOR2, RNASE1, RNF114, RNF125, RNF128, RNF130, RNF138, RNF141, RNF150, RNF152, RNF170, RNF180, RNF185, RNF19A, RNF213, RNF24, ROBO1, ROBO2, RORB, RP1, RPA2, RPP25, RPS19BP1, RPS23, RPS27L, RPS6KA5, RPS6KA6, RRAD, RRS1, RSAD2, RSPO2, RTN4RL2, RUBCN, RUNDC3A, RUNX1T1, RUSC2, RXYLT1, S100A12, S100A14, S100A3, S100A6, S100A8, SAAL1, SACK1B, SALL3, SAMD5, SAMD9, SAMHD1, SASH1, SATB1, SCAPER, SCARA5, SCARB1, SCCPDH, SCD, SCG2, SCMH1, SCN11A, SCN2A, SCN7A, SCN9A, SCRN1, SCUBE2, SDC2, SDC3, SDF2L1, SEC11C, SEC22C, SEC23A, SEL1L3, SELE, SELENBP1, SELENOM, SELENON, SELENOP, SELL, SELP, SEMA3D, SEMA3G, SEMA4B, SEMA4C, SEMA5A, SEMA6A, SEMA6D, SEMA7A, SENP8, SEPSECS, SERPINA3, SERPINB10, SERPINB9, SERPINE1, SERPINF1, SERPING1, SERPINI1, SERTAD2, SERTAD4, SESN3, SETMAR, SFMBT1, SFN, SFRP1, SFXN2, SFXN3, SFXN4, SGCB, SGPP2, SGSM1, SGTB, SH2D3A, SH3BGRL, SH3BGRL2, SH3BP2, SH3BP4, SH3BP5, SH3PXD2A, SH3PXD2B, SH3RF1, SH3TC2, SHANK2, SHANK3, SHC3, SIGLEC6, SIK1, SIK3, SIPA1L1, SIRAL2, SKIL, SLAMF1, SLC11A1, SLC11A2, SLC12A4, SLC12A6, SLC13A3, SLC13A4, SLC15A1, SLC15A2, SLC16A1, SLC16A10, SLC16A12, SLC16A4, SLC16A7, SLC17A5, SLC17A8, SLC19A3, SLC1A1, SLC1A2, SLC1A3, SLC1A6, SLC20A1, SLC22A3, SLC23A2, SLC24A1, SLC25A12, SLC25A19, SLC25A20, SLC25A25, SLC25A27, SLC25A30, SLC25A35, SLC25A37, SLC25A43, SLC25A5, SLC26A11, SLC26A2, SLC27A2, SLC27A4, SLC28A1, SLC28A2, SLC29A3, SLC2A1, SLC2A12, SLC2A14, SLC2A3, SLC2A5, SLC30A10, SLC31A2, SLC35A3, SLC35A5, SLC35D1, SLC35F2, SLC37A1, SLC38A10, SLC38A3, SLC38A4, SLC38A6, SLC39A6, SLC40A1, SLC41A2, SLC44A4, SLC44A5, SLC45A4, SLC4A4, SLC4A7, SLC5A12, SLC60A1, SLC60A2, SLC68A1, SLC6A15, SLC6A6, SLC6A8, SLC7A1, SLC7A11, SLC7A4, SLC7A7, SLC8A1, SLC9A1, SLC9A6, SLC9A9, SLCO2A1, SLCO2B1, SLCO4A1, SLFN11, SLFN12, SLIT2, SLIT3, SLITRK6, SMAD1, SMAD6, SMAGP, SMARCA1, SMOC2, SMPDL3A, SMURF2, SNAI1, SNAI2, SNAPC1, SNRNP40, SNX10, SNX24, SNX27, SNX33, SNX7, SNX9, SOAT1, SOCS2, SOD1, SORBS1, SORBS2, SOX13, SOX3, SOX5, SOX6, SOX7, SP5, SPAG4, SPAG5, SPARC, SPATA20, SPATA6, SPATA9, SPEF2, SPIN4, SPOCK2, SPON1, SPP1, SPRED1, SPRY2, SPRY3, SPRY4, SPTLC3, SRD5A1, SREBF1, SREBF2, SRGAP1, SRI, SRPK1, SRPX, SRPX2, SRR, SRXN1, SSBP3, SSC4D, SSR1, SSR4, SSX2IP, ST3GAL4, ST6GAL1, ST8SIA4, ST8SIA6, STAB1, STARD3NL, STARD5, STAT4, STAU2, STC1, STC2, STEAP3, STEAP4, STIL, STK11IP, STK17A, STK17B, STK24, STON2, STRADA, STT3B, STX1A, STX7, STXBP4, STXBP6, STYK1, SUCLG1, SUCLG2, SULF2, SULT1B1, SUPT7L, SUV39H1, SWAP70, SYDE1, SYK, SYN3, SYNC, SYNGR1, SYNJ2, SYNPO2, SYNPO2L, SYNPR, SYT1, SYTL2, SYTL5, TACC1, TACC2, TACR3, TACSTD2, TADA2A, TAF1A, TAF1B, TAF3, TAFA2, TAFA4, TAGLN, TANK, TAPBP, TAPT1, TAS2R13, TAS2R60, TBC1D2, TBC1D22A, TBC1D9, TBCE, TBCEL, TBX4, TBX5, TBXAS1, TC2N, TCEA3, TCF21, TCF7L2, TCHHL1, TCL1B, TCN2, TCP11L2, TDRKH, TECR, TES, TET3, TFAP2A, TFCP2L1, TFDP1, TFDP2, TFEC, TGFB1, TGFBR2, TGFBR3, TGM1, THBS2, THSD4, THSD7A, THY1, TIGD2, TIMM17A, TIMP3, TIPE1, TJP1, TK2, TKT, TLCD1, TLCD5, TLE4, TLE6, TLR1, TLR3, TLR4, TLR6, TLR7, TLR8, TM4SF1, TM4SF18, TM6SF1, TM7SF3, TM9SF3, TMC1, TMCC3, TMEM106C, TMEM131, TMEM138, TMEM139, TMEM140, TMEM141, TMEM144, TMEM14A, TMEM150A, TMEM168, TMEM176A, TMEM176B, TMEM184A, TMEM218, TMEM229B, TMEM31, TMEM38B, TMEM45A, TMEM63A, TMEM86A, TMEM91, TMPRSS11F, TMPRSS3, TMT1A, TMT1B, TMTC1, TMTC3, TMTC4, TNFAIP2, TNFAIP8, TNFRSF10D, TNFRSF11A, TNFRSF18, TNFRSF21, TNFSF10, TNIP2, TNKS2, TNNI2, TNNT3, TNR, TOM1L1, TOR1B, TOX, TPBG, TPD52L1, TPK1, TPM1, TPMT, TPP1, TPPP, TPRG1, TRAF3, TRAF3IP2, TRAF5, TRAK1, TRAK2, TREM1, TRIB2, TRIM14, TRIM24, TRIM25, TRIM40, TRIM45, TRIM68, TRIM71, TRIML2, TRIP10, TRPC1, TRPC6, TRPS1, TRPV6, TRUB1, TSC22D1, TSHZ2, TSHZ3, TSPAN12, TSPAN15, TSPAN3, TSPAN33, TSPAN5, TSPAN6, TSPAN7, TSPAN9, TSPYL2, TTC28, TTLL4, TTPA, TUBA4A, TWSG1, TXK, TXNRD1, TYMP, TYRO3, TYROBP, TYW2, UACA, UAP1, UBASH3B, UBB, UBE2H, UBE2Q2, UBR1, UGCG, UGDH, UGP2, ULK4, UNC5C, UPK1B, UPK2, UPRT, UQCRB, USP12, USP13, USP18, USP27X, USP46, USP9X, UST, UTP15, UXT, VAMP2, VASN, VAT1, VAV1, VAV3, VCAM1, VDR, VEGFA, VEGFC, VIT, VMA22, VNN1, VNN2, VPS45, VSIG4, VSNL1, VTCN1, VWA1, VWA5A, VWC2, VWCE, VWF, WDR12, WDR86, WDR89, WDR91, WDSUB1, WFDC1, WFS1, WNT10B, WNT2, WWC1, WWC3, XAF1, XCL1, XCR1, XDH, XKRX, XPNPEP2, XPO4, XPO6, XRCC2, YIPF1, YIPF2, YOD1, YTHDC2, ZBTB2, ZBTB20, ZBTB4, ZC3H12C, ZC3H6, ZCCHC2, ZDHHC21, ZDHHC9, ZEB2, ZFAND5, ZFAT, ZFP3, ZFP36L1, ZFP57, ZFP62, ZFP90, ZFYVE9, ZKSCAN2, ZMAT1, ZMAT3, ZMYND11, ZMYND8, ZNF114, ZNF117, ZNF132, ZNF135, ZNF140, ZNF143, ZNF175, ZNF185, ZNF215, ZNF26, ZNF266, ZNF331, ZNF350, ZNF366, ZNF382, ZNF426, ZNF432, ZNF433, ZNF441, ZNF462, ZNF470, ZNF471, ZNF492, ZNF507, ZNF512, ZNF528, ZNF554, ZNF555, ZNF566, ZNF579, ZNF583, ZNF596, ZNF605, ZNF610, ZNF611, ZNF614, ZNF627, ZNF641, ZNF662, ZNF682, ZNF703, ZNF711, ZNF717, ZNF738, ZNF75A, ZNF76, ZNF761, ZNF763, ZNF772, ZNF813, ZNF841, ZNF844, ZNF860, ZNHIT6, ZNRF3, ZSWIM4, ZSWIM5, ZSWIM6

Column: DataSheet2.csv--MEblue
Genes (1187): ABAT, ABCA12, ABCA2, ABCA4, ABCC2, ABCD3, ABCG2, ABHD3, ABHD6, ACBD4, ACER2, ACER3, ACO1, ACOX3, ACOXL, ACP3, ACSF2, ACSS1, ACSS2, ACVRL1, ADAM12, ADAM15, ADAM32, ADAM9, ADAMTS3, ADAMTS6, ADAMTSL1, ADARB1, ADCY7, ADIPOR2, ADPRH, ADSS1, AFAP1, AFF3, AFMID, AHR, AICDA, AIDA, AIF1L, AIP, AKAP12, AKAP13, AKR1B1, AKTIP, ALDH4A1, ALDOA, ALKBH5, ALPK3, AMOTL2, ANK1, ANK3, ANKDD1A, ANKFY1, ANKIB1, ANKRD24, ANKRD37, ANKRD39, ANKRD44, ANXA1, ANXA4, ANXA6, AP1M2, AP3S1, AP4B1, APBB2, APIP, APLN, APOL4, APPBP2, AQP1, ARHGAP17, ARHGAP18, ARHGAP24, ARHGAP26, ARHGAP42, ARHGAP45, ARID3A, ARIH2, ARL4C, ARL5B, ARMC9, ARNT2, ARPC5, ARRDC3, ARSI, ARSK, ASAH1, ASAP2, ASPHD2, ASTE1, ATG12, ATMIN, ATP10D, ATP1A1, ATP5F1B, ATP6V0A1, ATP9B, ATRN, ATXN2, AVL9, AXIN2, AZIN1, B3GNT2, B4GALNT2, B4GALT5, BAD, BASP1, BCAR3, BCAT2, BCKDHB, BCL10, BCL2L13, BCL6, BIN2, BMPR2, BNIP3L, BNIPL, BORCS5, BPGM, BRWD3, BTBD3, BTD, BTG2, BTNL9, C9, CA4, CABLES1, CACNA1D, CALHM4, CALHM5, CAP2, CAPN11, CARD16, CASP4, CAST, CATSPERB, CBR1, CCDC127, CCDC50, CCDC68, CCDC97, CCL28, CCND3, CCNG2, CCNY, CCR7, CDC42BPA, CDKN1B, CDO1, CDYL2, CEACAM19, CEACAM5, CEBPA, CEBPD, CEBPG, CELSR1, CEMIP2, CEP72, CFAP263, CHKA, CHRNE, CHST10, CIMAP1B, CKMT2, CLC, CLCN5, CLDN1, CLDN10, CLDN16, CLDN6, CLDN9, CLEC1A, CLEC4D, CLIC3, CLIC4, CLIC5, CLINT1, CLTC, CNKSR2, CNNM4, CNOT8, COIL, COL17A1, COMP, COQ6, COQ9, CORO1C, CORO2A, CORO6, CP, CPA4, CPEB4, CPOX, CRACD, CREB3, CRH, CRKL, CRLF3, CRYAB, CSF2RB, CSHL1, CSNK1E, CSNK2A2, CSRP1, CST6, CTLA4, CTSF, CUTC, CYB561, CYB5R1, CYP11A1, CYP19A1, CYP26A1, CYP2J2, CYP4V2, CYRIA, CYSLTR1, CYTH2, CYTH3, DAB2IP, DALRD3, DCP2, DDA1, DDIT4L, DEGS1, DELE1, DENND2B, DENND4A, DEPDC5, DERL3, DGKK, DIO2, DLG5, DLX5, DNAH1, DNAH11, DNAJB2, DNAJB6, DNAJC1, DNAJC6, DNASE2, DNM2, DNMT3A, DOCK1, DOCK8, DONSON, DPP7, DPRX, DR1, DRP2, DSE, DSN1, DSP, DTNB, DUSP1, DUSP4, DUSP5, DYNC1LI2, DYNC2I1, DYNLL1, DYRK2, DYRK3, EAF1, EBI3, ECM1, EDEM2, EDN1, EEPD1, EFHD1, EFHD2, EFNA1, EFNA3, EFNB1, EGLN1, EID1, EIF4A3, EIF4ENIF1, EIF4G2, ELF3, ELF4, ELK1, ELL, ELL2, ELMO1, ELMO3, EML2, ENG, ENO2, EPB41L4B, EPHB3, EPHB6, EPM2A, EPS8L1, ERGIC1, ERLIN1, ERO1A, ERP29, ERP44, ERRFI1, ESRRG, EXOC2, F8, FAM107B, FAM110A, FAM120A, FAM120AOS, FAM163A, FAM168B, FAM174B, FAM184A, FAM20B, FAM3B, FAM43A, FANCE, FANK1, FAR2, FBN2, FBXO25, FCGR2B, FCRLB, FER1L5, FES, FGD6, FGF12, FGF9, FGGY, FHIP1A, FHIP2A, FHL2, FKBP2, FKBP8, FLNB, FLT1, FLVCR2, FMN1, FMO3, FNDC3A, FOSL2, FOXJ2, FOXJ3, FOXN3, FPGS, FRMD4A, FRMD4B, FRMD6, FRZB, FSTL1, FSTL3, FURIN, FXN, FXYD3, FZD10, G3BP2, G6PC3, GABARAPL1, GABBR2, GABRA4, GABRB1, GALE, GALK1, GALNT10, GALNT2, GAPDH, GARRE1, GATA3, GBA1, GBE1, GCLM, GDPD3, GFOD2, GFPT2, GGCX, GH1, GH2, GJB2, GLA, GLE1, GLIS3, GMPR2, GORASP2, GOT1, GPR146, GPR155, GPR157, GPR17, GPR32, GPT2, GPX3, GREM2, GRHL1, GRHL3, GRIK2, GRPEL2, GSDMB, GSK3B, GSN, GSS, GSTA3, GSTA4, GSTA5, GSTK1, GUCA2A, H1-6, H2AJ, H2BC21, H2BC26, HACL2, HECA, HERPUD1, HERPUD2, HEXA, HEXB, HEXIM1, HEY1, HINFP, HK1, HK2, HLF, HMGB3, HMGN2, HMGN3, HMOX1, HNRNPA0, HNRNPK, HPCAL1, HPS3, HSD11B2, HSD17B1, HSD17B14, HSPA2, HTRA1, HTRA4, IBSP, ICA1, ICOSLG, IDE, IER2, IER3, IFNAR1, IGF2BP3, IGSF3, IGSF8, IKZF2, IL1RAP, IL27RA, ING1, ING4, INHA, INHBA, INPP5B, INPP5F, INSIG1, IPMK, IPO13, IPO9, IPPK, IQGAP1, IQGAP2, IRAK2, ISM1, ITGA5, ITGAV, ITPR3, ITPRID2, JPH1, JPH2, JUNB, JUP, KATNIP, KCNK1, KCNK5, KCNMB4, KCTD10, KCTD11, KCTD3, KCTD4, KCTD9, KEAP1, KEL, KHDRBS3, KIAA0319, KIAA0513, KIAA0753, KIAA1217, KIAA1549, KIAA1958, KIF17, KIF1B, KIF2A, KIF5B, KIT, KLC2, KLF11, KLF3, KLF4, KLHL12, KLHL3, KLHL31, KLRD1, KMO, KPNA6, KRT15, KRT19, KRT23, KYAT1, LACTB, LAMC2, LANCL2, LBH, LCP1, LDAF1, LDHA, LEP, LEPROTL1, LFNG, LGALS13, LGALS14, LHFPL1, LHX2, LIMCH1, LIMD1, LIN52, LIN54, LMAN2L, LNX2, LONRF1, LONRF2, LPCAT1, LRATD2, LRCH1, LRIG3, LRIT2, LRP2BP, LRRC1, LRRC32, LRRC42, LRRC8A, LSM10, LSS, LTBP1, LTF, LY6D, LYN, LYPD3, MACC1, MACO1, MACROH2A1, MAD2L2, MADD, MAGEA10, MAGEA11, MAK, MAML2, MAN1C1, MAP1LC3C, MAP3K8, MAP3K9, MAP4K3, MAP7D3, MAPK13, MAPK8, MAPKBP1, MAST4, MAT2A, MBD2, MCCC2, MED12L, MEF2A, METTL6, MFF, MFN2, MGAT3, MGAT5, MICAL1, MICAL3, MID1, MIIP, MINDY2, MINPP1, MKNK1, MLPH, MLX, MMD, MME, MMP14, MORC4, MOXD1, MRPS30, MRS2, MS4A4A, MSRB2, MTCH2, MTMR10, MTMR12, MTMR4, MTSS2, MTUS1, MTX2, MUC1, MUC15, MXD1, MXI1, MYCN, MYO1A, MYO1B, MYO7B, MYOF, NAALADL2, NAGK, NANS, NARF, NAXD, NBPF3, NCCRP1, NCOA2, NCOR2, NDFIP1, NDRG1, NDRG3, NDUFS1, NECTIN4, NEDD9, NEGR1, NEK11, NEK6, NFE2L2, NFIL3, NFKBIA, NFKBID, NHERF2, NIN, NLRP2, NLRP7, NMNAT2, NMUR2, NNAT, NOCT, NOD2, NOS2, NPC1, NPEPPS, NPNT, NPR3, NQO2, NR1D2, NR2C1, NRCAM, NRIP1, NSD1, NSMAF, NSMCE3, NT5E, NTRK2, NUAK2, NUFIP2, OAZ2, OBSCN, OCEL1, OCRL, OPRK1, OR2B6, OR51B2, OR51B4, OR51B5, OR7D2, OSBPL11, OSMR, OTUB2, OTUD1, OVCH2, OVGP1, OXGR1, OXSR1, P2RY2, P3H2, P4HA1, PABIR1, PABIR3, PACRGL, PADI1, PAFAH1B2, PAK2, PALS1, PAM, PANX1, PAPPA, PAPPA2, PARD3, PARD6B, PARL, PARP6, PATJ, PAWR, PCBD1, PCCB, PCMTD2, PCNT, PCP4L1, PDCD6IP, PDE4D, PDE5A, PDE7B, PDGFD, PDHA1, PDK1, PDLIM4, PDP2, PER3, PFKFB3, PFKFB4, PFKL, PFKP, PGBD2, PGK1, PGRMC1, PHACTR2, PHF10, PHTF2, PHYHIP, PID1, PIK3AP1, PIK3CB, PIK3R1, PIKFYVE, PIM2, PIP4K2A, PIP4P2, PIP5K1B, PJA1, PKD1L2, PKD2, PKP2, PLA2G2F, PLAAT2, PLAAT3, PLAAT4, PLAC1, PLCB1, PLCG2, PLCXD2, PLEKHA1, PLEKHA2, PLEKHA7, PLEKHH1, PLEKHM3, PLEKHO2, PLIN2, PLOD2, PLPP3, PLPP5, PLPP6, PLPPR4, PMAIP1, PNCK, PNKD, PODXL, POFUT4, POLR2H, POLR3H, POMGNT1, POPDC2, POSTN, POU6F2, PPEF1, PPL, PPP1R12C, PPP1R16B, PPP1R1C, PPP1R3B, PPP2R2C, PPP2R3A, PPP2R5A, PPP3CA, PPP3R1, PPT1, PREB, PRELID2, PREP, PREX1, PRKAA2, PRKAB2, PRKAR1A, PRKCE, PRKCH, PRKD3, PROCR, PRRG1, PRRG3, PRRG4, PRSS22, PSD4, PSEN2, PSMC5, PSMD2, PSMD8, PSMG3, PTGIS, PTHLH, PTP4A1, PTPN12, PTPN3, PTPRJ, PTPRR, PTPRU, PTTG1IP, PWWP2B, PYDC2, QPCT, RAB15, RAB17, RAB25, RAB33B, RAB36, RAB3B, RAB3D, RAB8B, RAD54L2, RALGAPA2, RALGPS1, RALYL, RAPH1, RARRES1, RASEF, RASGRF1, RASL11B, RASSF8, RBBP4, RBM22, RBM3, RBM38, RBM47, RCAN1, RCN2, RCOR2, RDH10, RDH13, RELL1, RFK, RFLNB, RGS16, RGS6, RHAG, RHEB, RHOB, RHOF, RHOU, RIMKLA, RIN2, RIOK1, RMND5A, RNF114, RNF149, RNF150, RNF169, RNF180, RNF185, RNF19A, RNF24, ROGDI, RPS19BP1, RPS6KA5, RRAGC, RRS1, RSPH3, RSU1, RTN4, RUNDC3A, RUSC2, S100A3, S100A6, SACK1B, SACK1G, SASH1, SAV1, SCARB1, SCD, SCMH1, SCN11A, SCN2A, SCN7A, SCNN1G, SDC3, SDF2, SDF2L1, SDHA, SDSL, SEC22C, SEC23A, SEC24A, SELE, SEMA3D, SEMA4B, SEMA4C, SEPHS1, SERPINA3, SERPINB10, SERPINB9, SERPIND1, SERTAD2, SESN3, SFXN3, SFXN5, SGCB, SGPP2, SH2D3A, SH3BGRL2, SH3BP4, SH3BP5, SH3PXD2A, SH3RF1, SH3TC2, SHC3, SIAE, SIGLEC6, SIK1, SIK2, SIK3, SIPA1L1, SLAMF1, SLC10A1, SLC11A1, SLC11A2, SLC15A1, SLC16A1, SLC16A4, SLC17A5, SLC19A3, SLC1A6, SLC20A1, SLC23A2, SLC25A19, SLC25A27, SLC25A30, SLC25A35, SLC25A5, SLC27A4, SLC28A1, SLC2A1, SLC2A12, SLC2A14, SLC2A3, SLC2A5, SLC30A10, SLC31A2, SLC35A3, SLC35F2, SLC37A1, SLC38A3, SLC41A2, SLC44A3, SLC45A4, SLC4A4, SLC5A3, SLC60A1, SLC60A2, SLC67A2, SLC68A1, SLC6A6, SLC6A8, SLC7A1, SLC9A8, SLC9D1, SLCO2A1, SLCO2B1, SLCO4A1, SLN, SMARCA1, SMARCE1, SMPDL3A, SNAI1, SNAPC1, SNX12, SNX27, SNX33, SNX9, SOCS2, SOD1, SORBS1, SOX6, SOX7, SPAG4, SPEF2, SPG21, SPIN4, SPIRE2, SPOCK2, SPRY3, SPRYD3, SPTLC3, SQSTM1, SRD5A1, SRPK2, SRPX2, SRXN1, SSR1, ST8SIA6, STAM, STARD13, STC1, STC2, STK17B, STK24, STK26, STK4, STON2, STRADA, STS, STT3B, STX7, STYK1, SUMF1, SUMO3, SUPT7L, SUV39H1, SVEP1, SWAP70, SYDE1, SYNJ2, SYNPO2L, SYT17, TACC1, TACR3, TAF3, TAFA2, TAPT1, TBC1D2, TBC1D22A, TBC1D9, TC2N, TCN2, TDRKH, TES, TESK2, TET2, TET3, TGFBR3, TGM1, TGM2, THBS2, THSD4, TIPE1, TK2, TKT, TKTL2, TLCD1, TLCD5, TLE6, TM9SF3, TMCC2, TMCC3, TMEM102, TMEM106C, TMEM107, TMEM131, TMEM138, TMEM139, TMEM167B, TMEM168, TMEM184A, TMEM38B, TMEM45A, TMEM81, TMEM91, TMPRSS11F, TMPRSS3, TMT1B, TMTC4, TNFAIP2, TNFAIP8, TNFRSF10B, TNFRSF10D, TNIP2, TNR, TOR1B, TPBG, TPD52L1, TPP1, TPPP, TPRG1L, TRAF3, TRAK1, TRAK2, TRAM1L1, TRAPPC9, TREM1, TRIM14, TRIM24, TRIM40, TRIM45, TRIP10, TRPM6, TRPV6, TSC22D1, TSPAN15, TSPAN3, TSPAN6, TSPYL2, TSPYL4, TUBA4A, TUBGCP4, TUSC2, TXK, TXNRD1, U2AF1, UBAP1, UBASH3B, UBB, UBC, UBE2A, UBE2D4, UBE2K, UBE2Q2, UBL4A, UFD1, UGP2, ULK4, UPK2, USF1, USP18, USP27X, USP40, USP46, USP5, USP9X, UST, VAMP8, VAT1, VCP, VDR, VEGFC, VIT, VMA22, VNN2, VTCN1, VWA5A, VWCE, WDR55, WDR91, WDSUB1, WFS1, WIPI1, WWC1, WWC3, WWTR1, XDH, XKRX, XPNPEP2, XPO6, YOD1, YPEL4, YTHDC2, ZBTB2, ZBTB39, ZC3H7A, ZCCHC2, ZDHHC16, ZFAND5, ZFAT, ZFP28, ZFP36L1, ZMYND11, ZMYND8, ZNF114, ZNF117, ZNF132, ZNF135, ZNF175, ZNF215, ZNF331, ZNF362, ZNF432, ZNF462, ZNF470, ZNF554, ZNF555, ZNF583, ZNF596, ZNF611, ZNF614, ZNF662, ZNF75A, ZNF76, ZNF761, ZNF841, ZNF860, ZP3, ZSWIM5
